Paper: PMC5586252
Gene lists read by software from the paper's tables and supplementary files (Rummagene). Names were converted to human gene symbols, whatever the organism studied; row order is not kept.

Column: celldisc201727-s2.xlsx-B_alpha-Unnamed_4
Caption: Click here for additional data file
Genes (39): KMT5C, RSPH4A, GLUD1, LPAR4, USP53, SEH1L, XAF1, KMT2E, TTLL5, PAX9, SYT16, SYNRG, HNRNPU, CFAP20DC, RSF1, BUB1B, NPIPB3, ZFYVE9, ZNF217, FIP1L1, ACAP2, CIP2A, FAM13A, TNKS2, STON1, HIVEP2, DEPP1, LRRC75B, WNK4, CAMSAP1, TPR, SUPT7L, YY1AP1, DENND2C, NINL, ANK3, PRDM15, PLCH2, CCNG2

Column: celldisc201727-s2.xlsx-B_gamma-Unnamed_4
Caption: Click here for additional data file
Genes (98): RCC1, INTS3, RGS3, DMWD, GON4L, AP2A1, LRRC19, PPFIBP1, UBTF, RSPH4A, TOPAZ1, ESF1, TRIP11, DLEC1, WNK4, GBP5, MLIP, LRRC75B, ZNF667, ZIC1, ZMYM6, WDR41, BPNT1, NEUROD1, CCNG2, DENND2C, KMT2D, TMEM63A, LPAR4, HNRNPK, TJP1, LRRC75A, CELSR2, ANKHD1, EDRF1, HCCS, AKAP10, MAP3K14, GCC2, CHD3, DYDC1, TRMT61B, SYT16, SON, TMEM212, BEST3, URI1, RSF1, DTNB, RUNX3, PARP6, HSF2, LRRC8C, SGO2, QRICH1, SYNE1, SPX, SNAPC1, C4orf17, LPA, CNTNAP1, NEK11, CASP8AP2, ZCCHC14, KLF5, FAT3, TTLL5, CA9, CIP2A, ZNF224, JUN, KANSL1L, ARHGEF2, FOXO3, DEPP1, BCR, ZFYVE9, HLX, EFCAB5, GPHN, ST18, GPR161, DNAAF6, C5orf34, GZF1, CAPN15, SPON2, BRDT, HIVEP1, LRSAM1, MAST3, ATOH1, INSYN2A, DENND1C, DNAH17, PDZRN3, THOC7, IQSEC3

Column: celldisc201727-s3.xlsx-Sup_table_2-Unnamed_4
Caption: Click here for additional data file
Genes (167): COL11A2, ST18, CRYBG3, RANBP2, NLRP3, RGPD8, DLEC1, NCOA3, FAM20A, ANKHD1, CTNND2, ATOH1, TRIP11, BEST3, KNDC1, RCC1, CCNG2, RGS3, DEPP1, HNRNPU, PTK2, BRCA2, RSF1, ESF1, TOPAZ1, MAP7D2, FRS2, RGPD2, CHN1, SNPH, CCDC150, PDZRN3, HIVEP1, LRRC75A, RSPH4A, ZMYM6, RGPD4, CEP164, DENND2C, ANKRD12, CSPG5, NACAD, INSYN2A, ZNF608, FANCG, SPX, BCR, PTPRB, SRCAP, BPNT1, CNTNAP1, SPEG, AP2A1, TMEM63A, WDR41, HSF2, SLC39A10, GPHN, RGPD6, LRBA, SMARCA4, ATF7IP, ZCCHC14, AKAP19, CASP8AP2, STON1, MXRA5, YY1AP1, TJP1, UBTF, IRGC, ARHGEF2, DENND1C, RGPD1, CFAP20DC, PRX, USP53, SNX19, WNK4, TMEM156, TRMT61B, EDA2R, PLCH2, KIDINS220, SYNE2, ZNF804A, TNXB, FANCM, MLIP, DNAAF6, POLR2A, NEK11, RGPD3, EFCAB5, PLEKHO1, FAM13A, TTLL5, ADGRA3, INTS3, ADNP, HLX, LRSAM1, SNAPC1, RIC1, LRRC19, ANKRD18A, DNAH17, RYR1, LAMA3, TNKS2, ANK3, URI1, KMT2D, SYNE1, ZNF579, MTERF3, FAT1, CA9, BUB1B, FOXO3, GPR161, THOC7, DCLRE1A, SMARCA2, PLEKHA5, S100B, ANAPC15, XIRP2, TRPA1, USP1, CCNYL1, CEP350, LRRC75B, BMPR2, HCCS, LPAR4, CCDC81, HINFP, DYDC1, CNKSR3, TUBGCP5, CELSR2, GON4L, PPARGC1A, SYT16, GCC2, FNBP1, ZNF638, RAB11FIP1, CIP2A, HDAC1, PTPRH, TSNARE1, NINL, LRRC8C, ITPRID2, RUNX3, PRDM14, PCLO, NLRP2, GNL3, ZFYVE9, JUN, FAT3, MARK2, ERCC5, CFAP57

Column: celldisc201727-s3.xlsx-Previosuly_known_or_predicted-GeneName
Caption: Click here for additional data file
Genes (42): PLCH2, XIRP2, RAB11FIP1, KIDINS220, BUB1B, WDR41, KMT2D, LRRC19, SMARCA2, FOXO3, TSNARE1, SMARCA4, PLEKHA5, KNDC1, BCR, URI1, PCLO, SPEG, CNKSR3, BMPR2, MARK2, BRCA2, CRYBG3, HCCS, ST18, ESF1, RSF1, CCNG2, USP53, LRRC75A, WNK4, MLIP, TRMT61B, HIVEP1, ARHGEF2, GNL3, FANCM, SNAPC1, FAM13A, BEST3, HDAC1, LPAR4

Column: celldisc201727-s3.xlsx-New_targets-GeneName
Caption: Click here for additional data file
Genes (125): DEPP1, GPR161, SYT16, CEP350, FAM20A, SYNE2, AKAP19, CFAP20DC, TMEM63A, UBTF, GCC2, CASP8AP2, USP1, FRS2, TRIP11, ZMYM6, RCC1, HSF2, CTNND2, DYDC1, CNTNAP1, AP2A1, DCLRE1A, CA9, HINFP, PTPRH, CCDC150, INSYN2A, CCNYL1, RGPD2, DENND2C, IRGC, RGPD3, NEK11, CCDC81, LRRC8C, RANBP2, RGPD1, CHN1, TRPA1, TJP1, NINL, POLR2A, RSPH4A, ZNF579, SNX19, PTPRB, TNKS2, DNAH17, MTERF3, DNAAF6, ITPRID2, RUNX3, NCOA3, HNRNPU, CSPG5, CEP164, RYR1, PRX, SNPH, NLRP2, FNBP1, THOC7, RGPD4, ANK3, YY1AP1, FAT3, DENND1C, ANKRD12, SYNE1, RGPD8, ZNF608, STON1, PPARGC1A, LRBA, ZFYVE9, RIC1, ANKHD1, EFCAB5, PLEKHO1, GON4L, TNXB, LAMA3, TUBGCP5, ANKRD18A, CELSR2, TTLL5, S100B, GPHN, CIP2A, MXRA5, ATF7IP, LRSAM1, TOPAZ1, LRRC75B, FANCG, EDA2R, ZCCHC14, ADGRA3, ANAPC15, NLRP3, PRDM14, RGS3, CFAP57, ADNP, JUN, COL11A2, PTK2, SPX, HLX, NACAD, PDZRN3, BPNT1, RGPD6, ATOH1, SLC39A10, FAT1, TMEM156, ERCC5, SRCAP, MAP7D2, DLEC1, ZNF638, INTS3, ZNF804A

Column: celldisc201727.nxml--Gene_names
Caption: and midbody potentially respond to phosphorylation for interaction with PP2A-B′ holoenzymes (examples shown in **Table 2**)  Examples of predicted motifs from proteins located at centrosome and midbody that upon phosphorylation might be recognized by PP2A-B′γ1. Underlined sequences match the consensus motifCEP295ANAPC1LATS1AKAP9CENPEGOLGA2SYNE1MTORRACGAP1
Genes (9): RACGAP1, MTOR, CEP295, GOLGA2, AKAP9, SYNE1, LATS1, CENPE, ANAPC1
